Paper: PMC5384220
Gene lists read by software from the paper's tables and supplementary files (Rummagene). Names were converted to human gene symbols, whatever the organism studied; row order is not kept.

Column: ncomms14773.nxml--Unnamed_0
Caption: peptides (CP2 and CP4) demonstrated potencies of half-maximal inhibitory concentration (IC50)<50 nM against KDM4A (**Table 1**)  Potency and selectivity of cyclic peptide hits from the RaPID systemKDM4AKDM4BKDM4CKDM4DKDM4EKDM2AKDM3AKDM5CKDM6BKDM1APHD2FIHKDM4A BindingKd (nM)kon (1/Ms)kdiss (1/s)
Genes (12): KDM2A, EGLN1, KDM4D, KDM4C, KDM4E, CASR, KDM3A, KDM4A, KDM5C, KDM1A, KDM6B, KDM4B
